Paper: PMC2276528
Gene lists read by software from the paper's tables and supplementary files (Rummagene). Names were converted to human gene symbols, whatever the organism studied; row order is not kept.

Column: pbio.0060080.st001.doc-0-Retro_name1
Caption: and Methods for details: One was enriched for functional retrocopies (retrogenes; Tables 1 and **S1**)  Human Retrogene Set(250 KB DOC)  Click here for additional data file
Genes (43): ABHD16B, ALDH1B1, ATP6V1E2, CALML3, CALML5, CETN1, CSNK1A1L, DNAJB8, FAM50B, FTMT, GK3, HMGN4, HNRNPF, HSPA2, HTR1A, KLHL9, LDHAL6B, MKRN3, NAA11, NUP62, NXT1, OXCT2, PCBP1, PDHA2, PGK2, PPP3R2, PRKACG, PRPS1L1, RANBP6, RBMXL2, RHOH, RPL10L, RPL36AL, RRAGA, SFN, SLC25A2, SLC35A4, SOD3, TACSTD2, TAF7, TAF9, TMEM185B, WDR5B

Column: pbio.0060080.st001.doc-0-Retro_ENSG2
Caption: and Methods for details: One was enriched for functional retrocopies (retrogenes; Tables 1 and **S1**)  Human Retrogene Set(250 KB DOC)  Click here for additional data file
Genes (57): ABHD16B, ACTBL2, ACTRT3, AK6, ALDH1B1, ARF6, BECN2, BLOC1S4, CALML3, CALML5, CDC50B, CETN1, CSNK1A1L, DDI1, DNAJB7, DNAJB8, EIF2S3B, FAM50B, FBLL1, FTMT, HMGN4, HNRNPF, HSPA2, HSPA6, HTR1A, IL4I1, KLHL9, LDHAL6B, MKRN3, NAA11, NXT1, OTOL1, OXCT2, PCBP1, PDHA2, PGK2, PPP3R2, PRKACG, RANBP6, RBMXL2, RHOB, RHOG, RHOH, RPL10L, RPL36AL, RRAGA, SDR42E1, SFN, SLC25A2, SLC35A4, SOD3, TACSTD2, TAF7, TKTL2, TPD52L3, WDR5B, ZNF547

Column: pbio.0060080.st001.doc-0-Par_name1
Caption: and Methods for details: One was enriched for functional retrocopies (retrogenes; Tables 1 and **S1**)  Human Retrogene Set(250 KB DOC)  Click here for additional data file
Genes (55): ABHD16A, ALDH2, ATP6V0C, ATP6V1E1, BECN1, CBY1, CDC50A, CETN2, CRIP1, DNAJB6, EEF1D, EIF2S3, ELOB, EPCAM, FAM50A, FBL, FTH1, GALNT12, GK, HMGN2, HNRNPH1, HSPA8, IPO5, KCTD5, KLHL13, KRT8, LDHAL6A, MCTS1, MKRN1, NUP62CL, NXT2, OXCT1, PCBP2, PDHA1, PGK1, PRKACA, PRPS1, RBMX, RPL10, RPL13A, RPL18A, RPL36, RPL36A, RPS2, RRAGB, SLC25A15, SLC35A3, SLC5A1, SNAI1, SOD1, TAF7L, TAF9B, TKT, TMEM185A, TRAPPC2

Column: pbio.0060080.st001.doc-0-Par_ENSG2
Caption: and Methods for details: One was enriched for functional retrocopies (retrogenes; Tables 1 and **S1**)  Human Retrogene Set(250 KB DOC)  Click here for additional data file
Genes (71): ACTB, ALDH2, ARF3, ATP6V0C, ATP6V1E1, BCAS4, BECN1, CALM3, CBY1, CDC50A, CETN2, CSNK1A1, DNAJB6, DRD2, EEF1D, EIF2S3, ELOB, EPCAM, FAM50A, FBL, FTH1, GALNT12, GK, GLTP, H3-3A, HMGN2, HNRNPH1, HSPA8, IPO5, KCTD5, KLHL13, KRT8, LDHAL6A, MCTS2, MKRN1, NAA10, NUP62CL, NXT2, OXCT1, PCBP2, PDHA1, PGK1, PPIA, PRKACA, PRPS1, RAC1, RBMX, RHOA, RPL10, RPL13A, RPL18A, RPL30, RPL36, RPL7A, RPS2, RRAGB, SDR42E2, SLC25A15, SLC35A3, SLC5A1, SNAI1, SOD1, SPATA13, TAF7L, TAF9B, TKT, TPD52L2, TRAPPC2, TXNL4A, WDR5, YWHAZ
